Gene lists read by software from the paper's tables and supplementary files (Rummagene). Names were converted to human gene symbols, whatever the organism studied; row order is not kept.

Genes (6): ZKSCAN1, DYRK2, IL6R, SETDB1, PER3, LIPH
Column: v1.xml-Table_2-Gene_name

Paper: PMC13527165
